Gene lists read by software from the paper's tables and supplementary files (Rummagene). Names were converted to human gene symbols, whatever the organism studied; row order is not kept.

Genes (20): CENPK, CENPA, CENPF, CENPV, CENPN, CENPM, CENPE, CENPQ, CENPH, CENPI, CENPU, CENPP, CPAP, CENPL, INCENP, CENPC, CENPW, CENPT, CENPB, CENPO
Column: tcr-12-02-273.nxml--CENPs
Caption: A total of 15 differentially expressed CENP family members were screened out (**Table 1**)  The differential expression of 24 CENPs in lung adenocarcinomaCENPACENPFCENPECENPBINCENPCENPCCENPJCENPHCENPUCENPWCENPMCENPOCENPTCENPICENPNCENPKCENPVCENPPCENPQCENPLCENPCP1CENPUP2CENPIP1CENPUP1

Paper: PMC10007894
